Paper: PMC7131892 (part 166 of 222)
Gene lists read by software from the paper's tables and supplementary files (Rummagene). Names were converted to human gene symbols, whatever the organism studied; row order is not kept.

Column: NIHMS1554664-supplement-Sup_DataSet_4.xlsx-GO_ALS_AB-Unnamed_21
Genes (237): A1CF, ABCA7, ABCG1, ABHD17B, ACHE, ACTN2, ADH4, ADM, ADPGK, AGO3, AKT2, ALB, ALDH2, APEX1, APOA1, AQP1, AQP9, ARID5B, ART1, ARV1, ATP1B1, ATP2B1, ATP6V0E1, ATP8A1, AXIN1, B4GALT6, BCL2, BLOC1S6, BNIP3, BPI, CALB1, CAMK4, CASP8, CCNK, CCT2, CDK2, CENPQ, CHRNA3, CLNS1A, COL23A1, COL6A1, CPEB1, CPEB3, CRAT, CREM, CRP, CTSS, CUBN, DDC, DDHD1, DDX11, DDX5, DEPDC5, DHX29, DMRT3, DOCK4, DRAXIN, DSC2, DTNBP1, DUOXA1, EDN1, EIF2B2, EP300, EPO, ERCC8, ETAA1, EXOC3L4, EXTL2, EYA1, FBLL1, FBXL19, FGF10, FGFR2, FOXC1, FOXP1, GAL3ST1, GBA1, GBF1, GGTLC1, GLI3, GLRX2, GLYR1, GMDS, GPD1L, GPRC5A, GRIN2C, GSC, GSN, GUCA1B, HDAC9, HIF1A, HIP1, HOMER2, HOPX, HRH3, HSPB1, HYAL2, IGFBP5, IL10, IPO5, ISL1, ITCH, JUN, JUNB, KASH5, KAT2B, KAT8, KCNA5, KCNC4, KCNK1, KCNK10, KCNN2, KDM3B, KDM5A, KIF20A, KIF22, KIF3B, KLF2, KPNA1, KPNB1, LRRK2, LY6K, MAN2A1, MAPK3, MB, MCL1, MED1, MICAL1, MMP2, MND1, MYH11, MYPN, MYRIP, NACC2, NEDD4L, NHERF2, NOTCH2, NUP133, NUP35, OLFM4, OS9, PARK7, PBLD, PDAP1, PDGFB, PDGFRB, PDPN, PERP, PFDN4, PGF, PGPEP1, PHF5A, PKM, PKN1, PLOD1, PLXNA4, PNPLA8, POLR2K, PRKCD, PRKN, PRRX1, PSMC2, PUS7, PYCR2, RAB3GAP1, RABGEF1, RAD1, RAD51D, RHBDD1, RIOK2, RMND1, RNF19A, RNF207, RNMT, RORA, RPE65, RPL19, RPL6, RPS25, RPS6KB1, SAR1B, SASH1, SBNO2, SCARF1, SEC23A, SFRP1, SH3RF1, SHLD2, SIRT2, SIRT5, SIX4, SLC14A2, SLC1A3, SLC22A11, SLC22A13, SLC22A9, SLC9A1, SMAD2, SMO, SMPD3, SPACA3, SPAG5, SPOCK3, SPON2, SPRR2D, SPRY2, SVIL, TAB2, TANK, TAX1BP1, TENM4, TENT4A, TFAP4, TGFB1, TMED2, TMEM190, TNFSF11, TNFSF8, TNRC6C, TRAF6, TRIM6, TRIP11, TRMT6, TRNT1, TSPO, UBE2N, VAMP3, VIL1, VMP1, VPS35, VTN, WASL, WFS1, XBP1, XPNPEP1, YWHAG, ZFYVE1

Column: NIHMS1554664-supplement-Sup_DataSet_4.xlsx-GO_ALS_AB-Unnamed_22
Genes (236): ABHD12, ACACB, ACOX1, ADCY2, ADHFE1, AKAP8, AP3D1, AP5M1, APOA4, APOA5, ARF1, ARF6, ARHGEF7, ARSA, ASPN, ASS1, ATP12A, ATP1A2, ATP1A3, ATP6V0A4, AXL, B4GALT4, BCL2, BMP7, CASC3, CASP9, CASR, CAT, CATSPERG, CAV1, CBR4, CCR7, CHAT, CHRM3, CNOT2, COL6A2, CTNND2, CTSB, CUL1, CUL3, CYBA, DAB2IP, DCTN6, DCUN1D3, DDX20, DDX5, DHCR24, DHFR, DMGDH, DNAH6, DNM2, DROSHA, EED, EGR2, ELOB, ERAP1, ERGIC2, ERRFI1, EXOSC7, F7, FBXW7, FGF9, FGFR4, FKBP1A, FKBP1B, FKBP8, FOXA1, FOXC2, GABRA5, GAL, GAS2L3, GCSAM, GGT7, GLI3, GNAI2, GNPDA2, GOSR2, GTF3C5, HAP1, HBM, HELB, HIKESHI, HIPK2, HIRA, HMGB1, HMGB2, HNF4A, HOMER2, HPCA, HPN, HSPB1, ICAM1, ICE2, IMPDH1, INSR, IRF3, IRF4, ISL1, KANK1, KANSL3, KAT2A, KAT2B, KCNAB2, KCND3, KCNK2, KCNN2, KCNQ4, KIF22, KLHL11, KLHL21, KLHL22, KRAS, LDLR, LEF1, LIPA, LIPC, LMO3, LPXN, LRP6, MACROH2A1, MAP4K1, MAPK8, MARVELD1, MAU2, MBOAT2, MEF2A, MEIS1, MIPEP, MMP2, MMS22L, MNT, MPG, MR1, MRPS14, MTHFD1, MTOR, MUL1, NDC1, NDE1, NNAT, NTSR1, ORMDL1, PABPC1, PARP9, PDGFB, PDZK1, PEX19, PGAM2, PHKG2, PHTF1, PI4KA, PICK1, PIK3CA, PKM, PKN2, PLA2G12A, PLD3, PLLP, POLR3K, PPAT, PRKACB, PRKCG, PROX1, PRPH2, PSEN1, PSMC3, PTH1R, PTPN3, PUS7, PYCARD, RAB29, RGS2, RIF1, RIGI, RNF41, RNF8, RPLP0, RPS19, RPS6KB1, RPUSD3, SEC13, SFRP1, SHANK1, SHANK2, SHE, SHPRH, SIRT2, SIX1, SKI, SLC22A13, SLC30A9, SLC4A2, SLCO4C1, SLIT2, SMG6, SMURF2, SNW1, SNX10, SNX17, SOD3, SP3, SPDL1, SPP2, SPRR1B, SRI, ST14, ST6GALNAC3, SUCO, SUN1, SUPT6H, SYCE2, TBX15, TEAD1, TEAD2, TGFB3, TIMM17A, TIMP4, TMEM170A, TNKS, TOMM20, TP53INP2, TP73, TPI1, TRIM29, TRMT1, TRPM4, TWIST1, UFD1, UGGT1, UGGT2, WASL, WNT3A, WNT5A, XRCC3, YAP1, YY1

Column: NIHMS1554664-supplement-Sup_DataSet_4.xlsx-GO_ALS_AB-Unnamed_23
Genes (226): ABCC4, ABCE1, ABR, ACTR5, ADA, AFG3L2, ANK3, APOA4, APOE, ARID4B, ASIP, ATF2, ATL3, ATP11B, ATP2B1, AURKB, AVP, BCL2, BMP4, BMPR1A, C1QBP, CA9, CAMK2A, CAMK4, CAMTA2, CASQ2, CAV1, CAV2, CBX5, CD36, CEP135, CERK, CHRND, CHSY1, CIAO3, CLASP1, CLN3, CMTM8, COG7, COL8A1, CPS1, CPSF1, DAO, DERL3, DHX58, DLG1, DNAJA3, DNM2, DRD4, DSC2, EDEM2, EGFR, EIF4EBP3, EME1, EPS15, ETS1, FCGR2B, FGF9, FZD5, GAL3ST1, GLI3, GOLGA5, GPD2, GPHRA, GPR161, GRM6, GTF3C1, GTF3C6, GTSE1, HABP4, HBG1, HDAC4, HHEX, HLF, HOXD13, HPSE, ID1, IFT20, IGF1, IL33R, IRAK3, IRF2, ITSN2, JADE2, JUP, KAT6B, KCNJ5, KCNK2, KCNT1, KCTD17, KDM1B, KIF1C, KIF21B, KIRREL1, KMO, LCAT, LIPE, LIPG, LRRTM1, LYZL4, MAGOHB, MAP2K6, MAPK3, MAPKAPK2, MEF2C, MEGF10, MIOS, MRPS7, MSX1, MTHFD1L, MUC20, MYL2, MYOG, NAA40, NAGLU, NAGPA, NANP, NDC80, NDFIP1, NHERF1, NLN, NNAT, NOS1, NOTCH2, ONECUT2, OPA1, OSGEP, OTX2, P2RX4, P2RX7, PARP16, PARP2, PDCD10, PDE4C, PDIA5, PEF1, PEX19, PGAM1, PIK3R4, PIP4K2A, PLA2G2F, PLAU, PLCB4, PNN, POLB, POLR2B, PPARGC1A, PRKAA1, PRKAA2, PRKAR1A, PRKCQ, PRMT1, PSMA2, PSMC3IP, PTPN3, PTPRN, PVR, RAB10, RAB29, RARB, RC3H2, REST, RIPK1, RNF138, RNF185, RPUSD4, RUFY1, RWDD1, SART3, SAT2, SCAP, SCARB1, SEC24A, SFPQ, SFRP1, SHC2, SIRT4, SLC15A4, SLC22A11, SLC7A7, SLCO2A1, SLCO4C1, SNX33, SOCS1, SPACA1, SPPL3, SPRR1A, SRI, SRRT, STX1A, SUN1, TANC1, TCOF1, TCP1, TEKT1, TFAP4, TFB1M, TFRC, TGFB1, TGFBR1, TMED1, TMOD2, TMOD3, TOMM20, TOMM70, TPP1, TRDMT1, TRIB2, TRIM28, U2AF2, UBE2B, UBE3A, UBR5, WHAMM, WNK1, WNT10B, WNT5B, XBP1, XRCC2, YIPF2, YOD1, ZC3H10, ZC3H15, ZFYVE21, ZMYND11, ZSWIM2

Column: NIHMS1554664-supplement-Sup_DataSet_4.xlsx-GO_ALS_AB-Unnamed_24
Genes (219): ABCC2, ACOX2, ACTA1, ADORA1, AGTPBP1, AKAP9, AKIRIN2, ALDH2, ALDH4A1, APOA5, APOC3, ARL6, ART1, ASPH, ATF7IP, ATP2B1, AZIN2, B4GALNT1, BATF, BCR, BDNF, BIN1, BLM, BNIP3, BSN, CAV1, CAV3, CCNA1, CCND1, CD36, CDC20, CDC37, CDK10, CDKN1B, CHMP5, CHST2, CHSY1, CNP, CNTN1, COL17A1, COL6A3, CPT1A, CRAT, CTNNA2, CTR9, CTSD, CUL2, DDX1, DERL2, DLX5, DPP6, DPYSL2, DUSP1, EGFR, EGR2, EIF4B, ENG, ERCC2, ERLIN1, F12, FDFT1, FGF10, FGF4, FGF9, FLI1, FN1, FOXP1, GABARAP, GBA1, GDNF, GFAP, GIPC1, GLRA1, GNPNAT1, GORASP1, GPD1L, GYS2, H3-3A, HBB, HES1, HM13, HMOX2, HSPA8, IFIH1, IL1B, IL6R, INS, IPO5, IQGAP3, IRAK4, IREB2, ISL1, ITGB3, JUP, KANSL1, KAT2A, KCNA1, KCNH4, KCNT1, KIF17, KIF1A, KIF3C, KMT2C, KRAS, LBP, LDB3, LIF, LIPG, LRCH4, LRRC4C, LYZL1, MAJIN, MAL, MAN2B1, MAN2C1, MAPK15, MAPKBP1, MCL1, MDH2, MDK, MEF2C, MIER2, MRPS26, MTMR3, MX1, MYH7, MYO1D, MYOD1, NAA25, NAGA, NCK2, NCSTN, NFE2L2, NGF, NKX3-1, NOS1, NPM1, NPPB, NSD2, NUP153, NUP37, OTUD3, OXT, P2RX7, PAK1, PDCL, PHKG1, PHPT1, PIGH, PLA2G10, PLA2G4D, POLR3K, PRKACA, PRPF6, PSMD3, PTGR1, PTPN23, RAB21, RARA, RASSF8, RBX1, RDH10, REEP1, REST, RGS4, RIF1, RPL31, RPS12, RPS6KB1, SCARB1, SEC24B, SEC61B, SEMA3C, SFRP1, SIRT1, SIRT2, SIRT4, SIRT5, SLC22A13, SLC9A1, SLCO2A1, SLCO3A1, SNAP25, SNX17, SP100, SPINT1, SRPK1, STXBP6, TAB1, TBC1D32, TDP2, TERF2, TGFB1, TGFB3, TIPARP, TMED5, TMEM204, TNPO3, TONSL, TPR, TRIM22, TRIM28, TRIM56, TRIT1, TRMT2A, TRUB2, TSPAN17, TXK, UBE2B, UNKL, VANGL2, VPS26C, WARS1, WASL, WEE2, WFS1, WNT5A, XPO1, YIPF1

Column: NIHMS1554664-supplement-Sup_DataSet_4.xlsx-GO_ALS_AB-Unnamed_25
Genes (205): ABCA2, ADD1, AKAP9, AKR1D1, ANXA2, APH1A, APOA4, APOBEC3H, APOE, AQP10, ARG1, ARPC3, ATF6, ATG5, ATP2A3, BCL2, BCL2L10, BIN3, BMPR1A, BST2, CAMK1D, CAPN3, CAV1, CCND1, CCNE2, CD74, CDC6, CDH17, CEACAM1, CERS1, CHID1, CHRNA6, CIDEB, CKB, CLASP1, CNIH1, CNTN2, COL1A2, COLEC12, CSNK2A1, CST6, CTNNA3, CTSV, CYP27B1, D2HGDH, DDX20, DEFA5, DHH, DHX35, DMRT2, DNAH7, DNAJB6, DNAJC3, DNMT3B, EIF3B, ENG, EPC1, EPO, ERAP1, ERBB4, ERCC2, ERCC8, ESR1, EXOC3L1, FBH1, FGFR1, FSTL3, GBP1, GCSAM, GLI3, GOLGA2, GPLD1, GPR55, GRIK5, GTSE1, HCN4, HEY2, HMGB1, HOOK3, HOXA3, HSD17B1, HTR2A, HYAL4, ICAM3, IFT172, IGF2, IGF2BP2, IL10, IL2RA, IL4R, KAT2B, KCNC3, KCNIP3, KDM1B, KIF18A, KIF3A, KIFAP3, KMT5B, KPNB1, KRAS, LARGE1, LDLR, LLGL1, LRP6, LRRK1, MACROH2A1, MAP1LC3A, MAPK8, MAPRE3, MARCHF6, MATN2, MEF2C, MRPS10, MRPS12, MSX2, MTMR2, MTMR9, MYADM, MYOCD, NFE2L1, NIBAN2, NIPBL, NNT, NR1H3, NSF, NSUN3, NTNG1, NUCKS1, OBSL1, OCA2, P2RX7, P2RY6, PANK2, PARK7, PCSK9, PDGFRB, PER2, PFKP, PIGU, PLA2G3, PLA2G4F, PLA2G5, PODXL2, PPARD, PPARGC1A, PPM1B, PPP2CA, PRIMPOL, PRKCZ, PSD, RAB38, RAC1, RAD51, RAPSN, RBX1, RNF4, ROGDI, ROMO1, RPL3, RPS6KB1, RTRAF, SEC16B, SEH1L, SIRT3, SIX1, SLC22A10, SLC2A5, SLC2A8, SLC31A1, SLC34A3, SLC67A1, SLC9A1, SLCO3A1, SLF2, SMPD2, SMPD3, SNAI2, SNAPC3, SNCA, SPINK14, SPRY2, SPTLC1, SUFU, TARS1, TFAP4, TGFBR2, TLR9, TM7SF3, TNFAIP3, TOE1, TOMM40L, TP53BP1, TRMU, TRPC4AP, TWIST1, UBE2N, UBE4B, UROC1, VASH1, VEGFA, VIL1, WNK2, WNT1, WNT2, WNT3A

Column: NIHMS1554664-supplement-Sup_DataSet_4.xlsx-GO_ALS_AB-Unnamed_26
Genes (204): ABCA7, ABCB9, ABCG8, ACHE, ADD2, AFDN, AGO1, AGXT, AIMP2, AKT1, ALKBH1, ANKRD11, APOA1, APOB, APOC3, ART3, ATP8A1, BCL2, BHMT, BLOC1S1, BLVRA, BMP4, BMPR1A, BNIP3, CAMK2D, CAMSAP3, CAV3, CCND1, CDC37L1, CEACAM1, CERS2, CERS5, CHST6, CLDN16, CLTA, COG3, COL1A1, COL3A1, COQ5, CPNE3, CSPG5, CTBS, CTSG, DAP3, DAPK1, DCSTAMP, DDO, DGAT1, DICER1, DLG4, DMRT1, ENPEP, EPAS1, ESR1, ETS1, FABP9, FBXL15, FBXO31, FNTA, FOXP2, FTCD, FURIN, FXYD5, GAS2L1, GLRA1, GLRB, H3-4, HAVCR2, HBEGF, HDAC1, HDAC7, HEY2, HGF, HIP1, HOMER1, HOXA5, HRH3, HTR7, HYAL1, INSIG2, IRF4, KANSL3, KAT2B, KCNJ13, KCNK2, KIF18A, KIT, KPNA1, LALBA, LAMP3, LBP, LCE3A, LILRA4, MAPT, MBD3, MEF2C, METTL3, MGAT4A, MLH1, MMP21, MRPS34, MSTN, MYBPH, NAA50, NEDD4, NEDD4L, NGLY1, NIBAN2, NLRP12, NMUR2, NOS1, NSG1, NTRK2, NUCB1, ONECUT2, OPRK1, OSBPL3, PARP6, PCM1, PDE10A, PDGFRB, PDHA2, PDLIM5, PEX12, PHF23, PIAS1, PIK3R2, PIN1, PINX1, PKM, PLA2G15, PLA2G1B, PLCB1, PMAIP1, POLB, POU1F1, PRKCZ, PSMA6, PSMD11, PUS7, RAB3GAP1, RAB4A, RAC1, RAD51, RBBP8, RCC2, RDH10, RELA, RNF212, RPS15, SCFD1, SCN3B, SCN5A, SCT, SF3A2, SHMT2, SIRT2, SLAMF1, SLC22A10, SLC22A25, SLC27A6, SLC4A5, SNAI1, SNAPC4, SPAM1, SPINT2, SRI, ST8SIA5, STK24, STX1A, SUDS3, SULT1E1, SYNGR1, TAF12, TEAD2, TERF2IP, TGFB1, THOC1, THOC3, THOC6, TIMELESS, TMEM175, TMEM38B, TMEM97, TNFSF11, TRAP1, TRERF1, TRIM25, UBE2D2, UBE2K, ULK3, USPL1, VEGFA, WDR19, WDR47, WHRN, WNT2, WRN, XBP1, YAP1, YIF1B, YY1, ZMIZ1, ZW10

Column: NIHMS1554664-supplement-Sup_DataSet_4.xlsx-GO_ALS_AB-Unnamed_27
Genes (204): ADGRF1, ADRA2A, AHCYL1, ALDOC, AMBP, AMFR, ANK2, ANXA2, AP3D1, APOA1, ARMC6, ASAH1, ASNS, ATF2, ATP1B2, B4GALT1, BARX2, BCR, BIRC5, BMP5, C14orf39, C1QL1, C1R, CACNG5, CACTIN, CD40, CD44, CEBPE, CETP, CHCHD3, CLEC4D, CNTN2, CNTNAP1, COL8A2, CRP, CSPG5, CTSZ, CUL1, CXCL12, DAB2IP, DDB2, DHX29, DNAI1, DNM2, DRC4, DYNLL1, ECE1, EHD1, EIF4G3, ENPP1, EXOC3, EZR, FABP1, FBXO24, FNBP1L, GABARAP, GAL, GLI3, GMPS, GNAI2, GPAM, GRB2, GRPEL1, GSK3B, GTF2B, HDAC1, HDAC4, HEMK1, HMGCR, HMOX1, HNRNPD, HOXD3, HOXD9, HTR5A, IFT122, IL10, IL10RA, IL12B, IL1B, IPO5, IREB2, ITCH, KCNC4, KCNH4, KCNK16, KDELR2, KIF13B, KIF14, KLC1, KLF4, LCE3E, LGALS13, LRIG2, LRP6, MAP4K4, MAPK3, MBOAT1, MESD, MGARP, MICAL3, MIEF1, MMD2, MRPL43, MTMR2, MX2, MYBPC3, MYLK2, NAA50, NAB2, NAGLU, NFE2L2, NGRN, NKD1, NLGN2, NMI, NOP56, NOS1AP, NPEPPS, NRXN2, NTSR1, OGA, OPA1, OPN4, OSBP, OSGEP, P2RX4, P3H4, PAOX, PARP9, PCSK9, PDE8B, PDS5A, PIK3C3, PIP5K1B, PLA2G4A, PLOD3, POLR2E, PPP3CA, PRDM6, PRDX2, PRKACB, PRKAR2A, PRM1, PRPF4, RAB30, RACK1, RAN, RANGAP1, RAPGEF3, RFWD3, RHBDD3, RNF125, RNF126, RPL22, RPS15A, S100A11, SALL1, SCARB1, SELENOS, SELP, SEMA5B, SFRP4, SHLD1, SIRT1, SIX1, SLC22A24, SLC22A25, SLC4A4, SMAD3, SNAP25, SNCA, SNX33, SOX30, SPAG5, SPO11, SPP2, SPRED1, SRD5A3, SREBF1, SRF, SRI, ST8SIA2, SUFU, TBX1, TENM4, THY1, TIMM10, TIPARP, TMOD2, TNIP1, TOMM70, TP73, TRIB1, TSSK1B, UCHL1, VDR, VIL1, WASF2, WFIKKN1, WNT5A, WNT6, XBP1, XPO6, XRN1

Column: NIHMS1554664-supplement-Sup_DataSet_4.xlsx-GO_ALS_AB-Unnamed_28
Genes (199): AACS, ABCB11, ABTB2, ACHE, ADD1, ADGRB3, ADORA2A, AIPL1, APOA2, APOA5, APOD, APOE, ARF4, ARNT, ARRB1, ASS1, AVP, BAIAP2, BATF2, BAZ2A, BIRC5, BLOC1S1, BRAF, BUD31, CACNG4, CANX, CARD19, CCN1, CCN6, CDK5RAP1, CENPX, CHFR, CISH, CLDN5, COL6A5, CRY2, CRYAB, DCTN5, DDX5, DISP1, DLST, EGF, EIF2S1, EPB41L3, EPO, ERRFI1, FBXL15, FHOD3, GATA6, GDPD1, GLI3, GLRB, GNAI2, GPLD1, GRM1, HAVCR2, HIRA, HMG20B, HORMAD1, HSPA8, HTR3A, ICAM1, IFI16, INSRR, IRF3, ITCH, ITGB1BP1, ITGB2, ITGB8, KANK1, KAT2B, KCNK6, KCNMB4, KCNQ4, KIF25, LCE3A, LCE5A, LPCAT4, LRP6, MAEL, MAGEF1, MAGEL2, MANBA, MAPK3, MARK2, MDM2, MED17, MEIOC, MIEF1, MPV17L2, MRPS35, MRPS9, MT3, MYO1D, NAA60, NFASC, NHERF1, NIBAN2, NR0B2, NUDC, OPA1, P4HA2, PALLD, PARP16, PATZ1, PDE4D, PDGFB, PDGFRB, PFAS, PHYH, PIK3CA, PLA2G2D, PLD3, PNPLA8, POLR3D, PPP2R5B, PRM3, PROC, PRODH2, PTGS2, PTPN6, RAB30, RAB3GAP1, RAB3GAP2, RAB40B, RBX1, RC3H2, RIOK3, RNPEPL1, RPS24, RPS25, RPS6KA1, RTN4, S100A10, S100A7A, SAMM50, SCN2B, SCN4B, SDC1, SEC24A, SEC31A, SEC61B, SEMA3C, SENP1, SERINC5, SETD2, SFPQ, SGO1, SH3GLB1, SH3RF2, SHANK2, SHH, SKI, SLC22A12, SLC22A24, SLC27A5, SLC34A3, SMAD1, SMARCB1, SMC1B, SNX10, SNX6, SOD1, SORL1, SP100, SREBF1, SRSF5, STAT3, STRADB, SUPT7L, SYVN1, TACR1, TBK1, TFAP2A, TGFBR1, TGS1, TLR4, TMED10, TMEM165, TMOD2, TNFAIP2, TNNT1, TNRC6C, TOMM20, TRAF6, TRIB2, TRMU, TRPM7, TTK, TYRP1, UBE2B, UGGT2, WAPL, WDR59, WDR77, WNT3A, WNT9A, ZIC2, ZNF385A

Column: NIHMS1554664-supplement-Sup_DataSet_4.xlsx-GO_ALS_AB-Unnamed_29
Genes (188): ABCD3, ACOD1, ACTA1, ACTB, ACTN4, ADSS1, ALKBH1, APEX1, APOA4, ARL6, ASPH, ATF6, ATP6V1B1, ATP8A2, C1QTNF3, CACNA1C, CBX5, CCL22, CD36, CEBPE, CENPT, CERS2, CHRNB1, CHRND, COL18A1, COL1A1, COMMD9, CORO2A, COX17, CS, CTSD, CUL2, CYLD, CYP2W1, DCDC2, DDX5, DEFB128, DLG1, DSG2, DVL1, DYNLRB1, EIF4A3, EMP2, ENGASE, EP300, EPHA8, EPS15, FABP1, FANCD2, FBXO43, FBXW11, FGFR1, FOXO3, GALNT1, GHRL, GNAI2, GSK3B, GTF2B, HAUS4, HES1, HMGCS1, HSPA8, HSPB1, HYAL2, IDE, IFIT1B, IL2RA, IL33, INPP5K, ITPKA, JAM3, KANSL1, KCNA1, KCNIP3, KCNJ5, KCNK1, KCNK10, KCNN2, KIF3A, KRT10, LAMTOR3, LIFR, LPAR6, LRP1, MAU2, MED1, MELTF, MUSK, MX2, MYOCD, MYPN, MZT1, NAGPA, NANP, NEIL3, NEUROD2, NEXN, NFKBID, NOX4, NPM1, NPRL3, OXT, PALLD, PARP14, PER2, PGF, PICALM, PICK1, PIEZO1, PIGS, PIGZ, PIK3R1, PIN1, PLA2G10, PLA2G4C, PLAAT3, PLCH1, PLXNA4, PM20D2, POLD1, POLR2B, PPARGC1A, PRDM2, PTCH1, PTGDS, PUM3, RAB10, RAPGEF2, RARA, RARB, RBX1, RGMA, RGS2, RIF1, RNF185, RNMT, RPL21, RPS24, RPS27A, RUFY1, SCN5A, SCRIB, SCYL1, SDC1, SEC24B, SETMAR, SIRT3, SIRT5, SKIL, SLC22A12, SLC22A6, SLC7A7, SLC9A5, SLCO2B1, SMAD3, SNAPC5, SNAPIN, SNW1, SOCS2, SOCS3, SPI1, SRI, ST3GAL4, STAT6, STXBP6, SULT2B1, SYCP1, TAF1L, TAL1, TEK, TLL2, TMEM38B, TMOD3, TNP2, TOMM40L, TP53, TRAF6, TRIB3, TRIM32, TRPM5, UNKL, VAMP2, VANGL2, VEGFB, WRAP53, YIF1A, ZBTB24, ZSCAN4

Column: NIHMS1554664-supplement-Sup_DataSet_4.xlsx-GO_ALS_AB-Unnamed_30
Genes (187): ACTN4, ACVR2B, AGBL3, ALDH3B2, APOA1, APOA4, APOB, APOC3, AQP9, AZGP1, AZIN2, B4GALT1, BACE1, BAX, BCL11A, BLZF1, BST1, CACNA2D1, CAT, CCDC47, CCL17, CCM2L, CD2, CDCA5, CENPM, CHP1, CHRNA7, CNIH2, CNTN2, CNTNAP2, COL4A1, CPB2, CPN1, CSNK1D, CTSD, CTSL, CX3CR1, DEGS1, DHTKD1, DNAJC10, DNAJC4, DYNLT1, EDEM2, EFTUD2, EGR1, EMILIN1, EP300, EPC1, EXOC3L4, FGF20, FOXP1, GALNT2, GDAP1, GLI1, GPR65, GPX4, GRIN2A, GSK3B, H2AC25, HACE1, HAVCR2, HCN4, HDAC1, HHEX, HMGB1, HOMER2, IDUA, IFIT1, IFT54, IGF1R, ITCH, ITGA8, JUP, KCNK15, KCNK16, KDM3B, KIF18B, KLC1, KMO, KPNA2, LCE1A, LGMN, LMO3, LRP1, LRP6, MAP1S, MAP2K3, MAPK3, MAPK8IP1, METTL22, METTL8, MLIP, MRPS24, MTFMT, MTR, MUS81, MYORG, NAB2, NALCN, NAPRT, NDC80, NDEL1, NIBAN2, NOS1, NOTCH3, NPHS2, NPM2, NUAK1, NUP133, OTUD7A, PARP15, PARPBP, PAX9, PDE1A, PDE6B, PDGFRB, PDLIM1, PGS1, PHF12, PICALM, PLA2G12B, PLA2G6, PMAIP1, POLR3C, PPARGC1A, PPP2R5A, PRG3, PRKCG, PRORP, PRSS12, PTGS2, RAB2A, RAD21L1, RAPGEF3, RB1, RHCG, RNF139, RNF4, RPL23, RPS2, RPS5, RTN4, SASH1, SCD, SCNN1A, SCUBE3, SEC23IP, SETD2, SFRP1, SIN3B, SIX4, SLC22A6, SLC39A3, SLC9B2, SLCO6A1, SLF1, SMARCA4, SMURF2, SOAT2, SPRY1, SRF, ST8SIA1, STAB2, SUOX, SYT4, TCP10L, TEKT2, TEX12, THBS1, TMCO1, TMEM108, TNFSF11, TNKS2, TP73, TPM1, TPR, TREM2, TRIB3, TRIM63, UBE2T, UHRF2, WBP2, XPO1, ZC3H7B, ZC3H8, ZFP36L1, ZP2

Column: NIHMS1554664-supplement-Sup_DataSet_4.xlsx-GO_ALS_AB-Unnamed_31
Genes (180): AACS, ACVR1, ACVR2B, ADH1B, AKT1, AOPEP, APOL1, APOL2, ASB1, ASF1A, ATP1A3, AXIN1, AXL, BAIAP2, BCDIN3D, BCL2, BLM, BMP4, BNIP3L, BTG2, CACNA1D, CAMK2A, CAT, CCND1, CDK5RAP1, CDKN2C, CEBPA, CENPS, CEP170B, CHD6, CHMP5, CHRNB4, CNTN2, COL14A1, COL1A1, COL2A1, COMMD9, CREB1, CSGALNACT1, CTCF, CTSV, CYBA, DHX34, DLG5, DNM2, EAF1, EEF2K, EGFR, EGR1, EIF2A, EIF4ENIF1, ELMO1, ENO1, ESPL1, FABP3, FBLN1, FBN1, FCN1, FGF6, FGF9, FMN2, FOXA1, FRG1, GABRR2, GMFG, GOLPH3L, GPLD1, GSN, H3C13, HAGH, HDAC4, HES1, HMGA2, HPX, HTR1A, IGFBP5, IL10, IL6, IMPA1, INO80, IRAK3, ITGB2, ITPKB, KCNA10, KCNK17, KIF17, KIFC3, KLKB1, LAMA5, LCE4A, LEP, LRIG2, LRSAM1, MAN1A1, MAN1B1, MAPT, MEF2C, MEI4, MUC5B, MYDGF, MYH3, MYLK3, MYO5C, NCAN, NEDD4, NOA1, NPR2, NSUN4, NUCB1, OSBPL6, OXCT1, P2RX4, P2RX7, PABPC1L, PAX2, PCLO, PER1, PER2, PIK3R1, PLA2G4E, PLCD4, POLQ, PRELID3A, PTGES3, QTRT2, RANGAP1, RANGRF, RARA, RFX3, RGS4, RPS27A, SEC14L2, SEC24C, SEH1L, SFPQ, SH3GLB1, SH3TC2, SLC15A2, SLC17A7, SLC1A3, SLC26A1, SLC26A6, SLC39A1, SLC4A11, SLC9A1, SLCO6A1, SNX17, SPACA3, STAG3, STAP1, STAT3, STRA6, STX7, SYBU, TAF12, TBL2, TBX1, TGFB1, TGFB1I1, TM9SF4, TMEM175, TNFAIP1, TNFRSF11A, TNKS, TNN, TRIM35, TRMT1, TSHB, UBC, UBE2K, UGCG, USP10, USP22, VDR, WNT10B, WNT7B, WWC1, XBP1, YTHDC1, ZNF593

Column: NIHMS1554664-supplement-Sup_DataSet_4.xlsx-GO_ALS_AB-Unnamed_32
Genes (175): AACS, ABHD17A, ADGRB1, ADH5, ADRA1A, AGT, AHCY, AKR1C1, ALDH1B1, ALDH5A1, ANXA2, APP, ARF1, ARID2, BBS4, BCAN, BMP8B, BNIP3L, CACTIN, CAD, CAMK2G, CASP9, CDKN1A, CEACAM1, CHD4, CHKB, CHRNA3, CHRNB1, CNR1, COL5A2, CPSF1, CRYAB, CYB5R3, DCTN3, DDX25, DDX46, DISP1, DLG2, DNAJC10, DNPH1, DPH5, DRD2, DSCC1, DUS4L, EPO, ERCC2, EZR, FAM20C, FBXW7, FCN1, FGF18, FGF21, FGL2, FLT4, FMOD, FOXC1, FOXF1, FSCN1, GABRG2, GEN1, GIPC1, GJB5, GPAM, GPR17, GTF3C4, H1-10, HAAO, HHEX, HPN, HTR1D, IDUA, IGFBP1, IGFBP5, INPP5E, ITCH, JAKMIP3, KARS1, KCNE2, KCNH1, KCNJ3, KCNK10, KDELR1, KIF1A, KLF2, KLHL22, KPNA7, LBP, LCE1B, MAL, MAN2A2, MAPK8, MAPT, MDM2, MDN1, MEF2D, MESD, METTL21C, MGP, MINDY3, MMP16, MRPL28, MRPS5, MSX1, MYH10, MYOCD, MYOM3, NAA50, NCBP1, NCOR2, NFE2L2, NFKB2, NMT2, NRCAM, PARP1, PARP8, PDCD5, PDPK1, PECR, PLA2G12A, PLA2G2A, PLA2G6, PLCH1, PLCL1, POSTN, POU4F2, PPM1B, PRDM5, PRDX2, PRRX1, PYCARD, RAB21, REC8, REST, RETREG1, RNF126, ROPN1B, SEC24A, SEH1L, SERPINA1, SERPINF2, SH3RF1, SHLD3, SIRT2, SLC11A2, SLC1A6, SLC23A2, SLC26A2, SLC33A1, SLCO1B3-SLCO1B7, SMAD5, SMURF2, SNX10, SOD1, SOX9, SP100, TCF3, TDRD9, TF, TGFB1, THRAP3, TLCD3B, TLR2, TMEM175, TRIM59, TSPO, TSPO2, UBAP2L, UBR5, ULK1, USP14, VTN, WBP2, WDFY1, ZNF345, ZW10

Column: NIHMS1554664-supplement-Sup_DataSet_4.xlsx-GO_ALS_AB-Unnamed_33
Genes (171): ABCD3, ACP2, ACSL3, ACVR2B, ADH4, ALX3, APOL1, ARG1, ART3, ASS1, ATF4, ATG10, ATP6V0D1, ATP8B1, AURKA, BCL2, BET1, BMAL1, BNIP3, CAMK2D, CARD8, CASQ1, CAV1, CBLL1, CDC37, CERS3, CHD5, CHRNG, CIAO3, CLCN2, CNIH3, COL15A1, CRX, CTSG, DDX5, DLG1, DLG2, DMRTA2, DNAJA1, DRD3, DSP, DST, EARS2, EDN1, EIF2A, EPHA3, F5, FANCM, FGF21, FGG, FLRT1, FOXO1, GGTLC1, GLDN, GMFG, H3-5, HAT1, HLTF, HMCN1, HMGA2, HOXA5, HSPA8, HSPA9, HSPD1, ID4, IGSF9B, IL17F, IL1R2, ITGB1BP1, ITPKB, JMJD6, JUN, KASH5, KCNC3, KCNJ3, KCNN2, KIF23, KIF3A, KIF3B, KLHL5, KPNA4, LAMC1, LAMTOR2, LDLR, LNPK, LRP1, MAML1, MAN1A2, MAN2A1, MAP3K13, MEN1, MFN2, MMP2, MPPE1, MSTN, MTHFD2, MYH11, MYL2, MYO18A, NAA60, NFKB1, NHP2, NOS1AP, NPPB, NPPC, NR3C1, NR5A2, NSMF, ORMDL2, OXCT1, PAX8, PDGFB, PHF21B, PIH1D1, PKN1, PLA2G2E, PLCD4, PLCG1, POR, POU4F1, PPOX, PPP1R15A, PRKCG, PRKN, PRPF19, PRRC2C, PTGS2, PTPRU, RARA, RASSF2, RB1, RBM22, RELN, RIPK2, RNF13, RPLP0, RPS24, RPS27A, RTEL1, SAR1B, SCUBE1, SH3RF2, SLC19A1, SLC1A5, SLC26A6, SLC9A1, SLCO1B3-SLCO1B7, SORD, SPACA3, SPRR2B, ST8SIA4, STK11, STXBP1, SUCO, THOC7, TMED2, TMEM14C, TMEM97, TP53, TP53BP1, TP73, TRH, TRPC4AP, TSLIG3A, UBE2D4, UBE2L6, WAC, WASF2, WNT1, ZFPM1, ZNF568

Column: NIHMS1554664-supplement-Sup_DataSet_4.xlsx-GO_ALS_AB-Unnamed_34
Genes (167): ABCC6, ACHE, ACLY, ACTA1, ACTR1A, ACTR3B, ADD1, ADORA2A, AKAP8, ALKBH5, AMFR, ANKRD1, ANXA2, APOA1, APOE, ASF1A, ATP1A1, ATXN3, B4GALT3, BIRC5, BLM, BMP4, BPIFB2, CACNB2, CANX, CAPRIN2, CAPZB, CASP9, CBLIF, CCNB2, CD14, CD36, CD40, CEBPG, CENPT, CHFR, CHIT1, CLOCK, CNGA4, CNOT1, CNOT3, COL6A6, CYP4V2, DAP, DDB2, DHH, DYNLT1, EEF1AKMT3, EFNA2, EGLN3, ELP3, EPB41L3, EPHA2, ESCO1, ESR1, FGA, FGF21, GAL3ST2, GHSR, GJC3, GLI3, GOT2, GPLD1, GPX3, H2AX, HACE1, HAX1, HBB, HDAC1, HGFAC, HOMER1, HOXA5, HOXB3, HRNR, HSPA8, IL1R1, IMPA2, ING3, KAT2B, KCNIP3, KCNK2, KCNK6, KCNMA1, KCNT1, KIF13B, KPNA5, KYAT1, LMF1, LRPAP1, MAGOHB, MAP1LC3A, MAVS, MEIS3, METTL3, MTFMT, MTMR3, MYB, MYH10, NACC2, NALCN, NCK1, NCSTN, NEU2, NODAL, NQO1, NUP37, OGA, OGG1, OPRK1, PARN, PDCD6, PDE11A, PFDN1, PHAX, PIK3CA, PIK3R2, PLA2G4B, PLA2R1, PLCL1, POGLUT1, POMK, POU4F2, PRDM1, PRKRIP1, PROZ, PSEN1, RAB10, RAB38, RAB3A, RAC1, RARA, REL, REST, RFX2, RGMA, RNF4, ROS1, RPL18A, RPS15, RPS3A, SCAP, SEC16A, SFRP1, SIRT2, SIX1, SNCA, SRI, STK36, SUN1, TAF1L, TAF6, TBC1D20, TCAP, TGFB3, THBS1, TOMM20, TRDMT1, TRIM63, UBB, UBC, UCHL1, VAMP2, VAV2, WNT5A, XBP1, YKT6, ZC3HAV1

Column: NIHMS1554664-supplement-Sup_DataSet_4.xlsx-GO_ALS_AB-Unnamed_35
Genes (163): ABCB6, ABCC4, ACSM2B, ADAM17, ADORA1, ADORA2A, AKAP9, APBA1, APOC1, APOE, ARHGAP32, B4GALT5, BMP4, BZW1, CAD, CAV1, CAV2, CDK1, CDK4, CLOCK, COL28A1, COL5A3, CREM, CRH, CTSL, CYP39A1, DBP, DYRK1A, EDEM2, EME2, EPO, EPS15, ETV3, FBXW11, FECH, FGB, FHL2, FTSJ3, GABRA5, GLRA1, GNAS, GNS, GOLGA2, GOT1, GTSE1, H1-0, HCK, HIF1A, HIP1, HYAL1, IFIT1, IGFBP5, IHH, IKBKB, ITGA6, ITGB1, KAT8, KCNA1, KCNH3, KCNJ10, KCNS2, KHSRP, KIF11, KIF1A, KIF5A, KITLG, KLHL10, KLHL42, KPLCE, LAG3, LRRC4, LTBP2, MAJIN, MAPKAPK2, MBD3, MDM2, MEGF10, METTL8, MMP14, MMP16, MRPS28, MTA3, MTMR2, MYH11, NCAN, NCOR1, NEUROD2, NFE2L2, NFKB2, NOLC1, NOTCH1, NPC2, NRP1, NUP133, NUP50, OPA1, P2RX3, P2RX7, PARP4, PDCL2, PES1, PIBF1, PIEZO1, PLA2G2F, PLA2G4A, PLAT, PLD2, PMPCB, PNPLA3, POGLUT1, POGZ, POP1, POU4F1, PPP1R15B, PPWD1, PRKD2, RAB1A, RAC1, RBL1, REG3G, RNF135, RPE65, RPL13A, RTN4RL2, RYR1, SAR1B, SCN3B, SCP2, SDS, SEC23IP, SEMA5A, SFRP4, SIGLEC15, SIX1, SLC27A5, SLC8A3, SMO, SNAI1, SNCA, SPACA3, SPIRE1, SPX, SQLE, SRF, ST3GAL5, ST6GALNAC6, SULT1B1, SUPV3L1, TBP, TIMM23B, TIMP3, TNNI1, TRIM13, TRIM14, TRIM58, TTBK1, TTC1, TXNRD2, TYRP1, UBE4A, UGT1A1, WNT3A, YAP1

Column: NIHMS1554664-supplement-Sup_DataSet_4.xlsx-GO_ALS_AB-Unnamed_36
Genes (159): AAAS, ABCC3, ACE, ACOD1, ACTR2, AFP, AGT, APOA1, APOD, APOE, AQP9, ARG2, ARIH1, ATG4D, AVP, AXL, B3GALT2, BCAN, BMP2, BMP4, C1QBP, CAV1, CDKN1B, CDKN2D, CENPS-CORT, CHMP5, CIITA, CLDN5, CNOT6, CNOT9, CPA2, CPEB3, CPNE6, CRKL, CSPP1, DCTN6, DLL4, DNM1, DRAM2, EDN1, EED, EIF2AK2, EML6, ENO3, EPHB1, EPHX2, EPM2A, ERC1, ERLIN1, FAU, FECH, FST, GAR1, GBE1, GBF1, GCM1, GHR, GNMT, GNS, GOLGA2, GRIN2A, GRIN3B, HDAC7, HOOK3, HORMAD1, HOXA5, HOXD13, HSPE1, HTR1A, IL1B, IMPA1, INAVA, ING2, INPP5E, INSR, INTU, IRAK3, ISCU, ITGAV, KCND3, KCNIP3, KCNJ6, KCNMB4, KIF13A, KPTN, LELP1, LMNA, MAP1S, MAPT, MAVS, MECOM, MFHAS1, MPHOSPH8, MSX2, MT3, MTHFD1L, MYC, MYL12B, NAA35, NACA, NDRG1, NOD1, NRG1, NUDT15, OBSCN, PDE6A, PER2, PLA2G2D, PLPP1, PRKCB, PRKCI, PRKN, RAB5A, RASSF2, RCOR3, RFFL, RHBDD3, RNF103, RPL6, RPS27A, RPS6KB1, SARS2, SCAP, SEC13, SEC31A, SEC61B, SESN2, SF3B6, SH3GLB1, SKI, SLC31A1, SLC8B1, SLC9B1, SLCO1A2, SMG6, SRC, ST6GALNAC5, TF, TGFB1, TGFB3, THOC1, TIMM8B, TIPARP, TMOD3, TNFRSF11A, TOP3B, TPX2, TRIM17, TRIM46, UBA52, UBA7, UBE2K, USP22, WDR19, WNT3A, WNT5A, WNT7A, XBP1, ZBTB7B

Column: NIHMS1554664-supplement-Sup_DataSet_4.xlsx-GO_ALS_AB-Unnamed_37
Genes (155): ABHD17C, ACVR2A, AKT1, AP1AR, APOB, APOE, ARSB, ASPH, ASRGL1, ATF3, ATM, AXL, B4GALT6, BCAS2, BMP10, BNIP3L, BOD1, CCL24, CD209, CDC23, CDKN1C, CENPM, CENPX, CHRM3, CLIP1, CNTN2, COL4A4, CTSV, CUBN, CYP2C8, DGKI, DHX58, DMPK, DNAJA1, DNAJB1, DNAJC15, DNMT1, DROSHA, DTX3L, DUOX1, DUSP1, ECPAS, EDNRB, ELK4, ELP4, ENO3, F2RL1, FABP3, FBXW7, FHL2, GAS2L3, GHRL, GOSR2, GPS2, GRB10, GSTK1, GTF3C4, H4C16, HEYL, HID1, HPN, HTRA2, IARS2, IDH1, ITCH, JAG1, JUP, KAT6A, KCNB1, KCNJ13, KCNK1, KCNQ4, KIF23, LARGE2, LARP4, LMO2, LRIG2, MAP2K6, MAPK3, MAPKAPK5, MLX, MOGS, MSTN, MYH6, NDE1, NDEL1, NEUROD1, NGF, NPC2, NPLOC4, NQO1, NRF1, NUP188, NUP98, P2RX7, PAK1, PALM, PDE3A, PDGFRB, PEF1, PHYH, PIGU, PINK1, PLA2G5, POLD1, POR, PRDX6, PRKCD, PRMT1, RAB10, RAB18, RAPGEF3, RARA, RAX2, RBFOX2, RBX1, RHOA, RNF43, RNF8, RP1, RPS3A, RTEL1, RUBCN, SCNN1G, SEC24B, SENP1, SHH, SHISA7, SIRT4, SIX3, SLC7A8, SMN1, SNX10, SPRR2E, STAT3, STYK1, SYK, SYNJ1, SYT4, TAF5L, TGFBR2, TH, TIRAP, TMED10, TP53, TRIM32, TRMT1, TTN, UROD, USP34, WNT2B, WNT9B, XBP1, ZNF689, ZNHIT1

Column: NIHMS1554664-supplement-Sup_DataSet_4.xlsx-GO_ALS_AB-Unnamed_38
Genes (155): ABAT, ACP5, AGT, AKIRIN2, AKR1D1, AKT1, ALDOA, ANGPTL3, APOA2, APOE, AREG, ARL6IP5, AUTS2, BCL2, BIRC5, BMP10, CCT4, CDCA5, CGA, CHRNB4, CLCN3, CLTC, COASY, COL19A1, CPA3, CTTN, CYP2C9, CYP7A1, DCAF4, DMC1, DNAJB1, DPM2, DUS4L, DYNC2LI1, EMG1, EPC2, ERCC2, ESR1, EZR, FBXL19, FBXO9, FGF5, FGF9, FKBP1B, G3BP2, GCK, GCN1, GLI1, GLI3, GMFG, GOLGB1, GPR183, GRHPR, HAT1, HCN4, HES5, HMGA2, HNRNPD, HSP90B1, HSPB7, HTR1B, HTRA1, INHBA, INPP5F, ITGB2, ITGB7, KAT2B, KCNC4, KCNH6, KCNJ10, KEAP1, KEL, KIF7, KLF15, KLHL3, KPNB1, LRRC38, LYPLA1, LYZL2, MAP1A, MAP3K8, MAPK8, MDM2, MEF2D, MOS, MSX1, MTMR2, MUL1, MYH14, MYL3, NAAA, NCOA1, NCS1, NDRG1, NEU2, NHERF1, NPS, NQO1, NSG1, NUP107, OAS3, ORMDL1, P2RX6, PAICS, PARP14, PCK1, PDE6B, PFKL, PGAM2, PIGZ, PIK3R1, PINK1, PLEKHA7, PNRC1, POLDIP3, PRKCI, PROCA1, PRRX1, PSEN1, PSMC6, PTK2, PUS3, PYCARD, PYHIN1, RAD54L, RAG1, RALY, RBX1, RFTN1, RHBDD3, RIF1, RNF4, RORA, RPL19, RPN2, RPS14, RTRAF, SEC24A, SH3D19, SMPD1, SPRR2A, SUN2, TBK1, TEK, TGFBR2, THEM4, TNK2, TOP6BL, TXNRD3, UBE2D4, USP8, VHL, WLS, XRCC1, YAP1

Column: NIHMS1554664-supplement-Sup_DataSet_4.xlsx-GO_ALS_AB-Unnamed_39
Genes (151): AANAT, ABCD4, ABCG5, ADAM17, ADH5, ADSS1, AGT, AKNA, ANGEL2, APEX1, APLP2, APOA4, APOA5, APOE, ARF1, ARHGAP32, ARHGDIB, ATP1A3, BCL2, BDKRB2, BECN1, CCAR2, CCL7, CCNE2, CDC34, CDIP1, CDIPT, CETP, CFL2, COX6B2, CSK, CTSC, CXCL8, CYP2C8, DAB2, DHFR, DLG4, DLX3, EFHC1, EGFR, EGLN1, EPHA1, EPS15, ERBB3, F2RL2, FBXL4, FKBP1A, GARS1, GIPC1, GOLGA2, GOLIM4, GOSR2, H2AJ, HADH, HAND2, HAP1, HEY2, HMOX1, HNRNPD, HOXB3, HSP90AB1, HSPE1, ID3, IGSF8, ILF2, KANK1, KAT2A, KAT7, KCNE3, KCNH5, KCNJ10, KCNQ4, KCNT1, KCNT2, KEAP1, KEL, KIF11, KLC3, LCT, LEF1, LRIT3, LUM, MAP3K1, MAPK8IP3, MCM2, MEGF10, METAP1, METTL3, MMRN2, MYOT, NEDD4, NIPBL, NLGN2, NMU, NOP2, NOX4, NR1D1, NRDE2, NSG2, NSMCE2, ORMDL3, OVOL1, PARP15, PICK1, PIGT, PLBD1, PNLDC1, POLR1G, PPAT, PPM1B, PRDM7, PRKN, PSMC1, PTPRQ, RAB14, RAPGEF4, RHBDD1, RIPK2, RNF146, RPLP0, RPSA, SCAP, SCARB2, SH3BP5, SH3GLB1, SHBG, SHOX2, SLC27A1, SMAD3, SMPD2, SNCA, SRCAP, SRF, STRA6, STRADB, SULF1, SULT1B1, SUN2, SYNGR1, TAOK2, TGFB1, TGFBR2, THOC5, TIMELESS, TRAF5, TRAIP, TRIM68, TRNT1, TTK, WFIKKN1, ZC3H12A

Column: NIHMS1554664-supplement-Sup_DataSet_4.xlsx-GO_ALS_AB-Unnamed_40
Genes (150): ABCG8, ACADVL, ACO2, ADRA1A, ALAD, ALDOA, AP3S1, APEH, APOA4, APOBEC1, APOE, ATF3, ATG14, ATP2B1, ATP5IF1, BAIAP2, BRCA2, BUB1B, CA2, CACNG7, CALR, CAMKK2, CAV1, CCKBR, CCL2, CERS6, CHMP5, CLASP1, CNOT4, CNTF, COA7, COL16A1, CSNK1A1, CXCR2, DOCK1, DSP, DUOX2, EDEM3, EEF1A2, EIF2AK3, ELP3, ERC1, F2RL1, FGF7, FKBP1B, FOLR1, GAL3ST1, GK5, GOLIM4, GSK3B, HDAC1, HEY1, HNRNPA2B1, IDO2, IL12B, IL31RA, IL6, INHA, ISG15, ITGAV, JAK2, KAT6A, KCNA10, KDR, KERA, KIF20B, KLHL18, KRT8, KSR1, LDLR, LRAT, LRRC4B, LRRC52, LUM, LYZL4, MAP2K4, MAPKAPK5, METTL21C, METTL25, MMP21, MTMR9, MYOCD, NEFH, NFKBIB, NIPBL, NODAL, NOS1, NRP1, P2RX1, P2RX4, PABPC4, PAK1, PARD6A, PEX12, PIK3C2G, PIK3CA, PIK3R1, PITX3, PLA2G12A, PLA2G4F, PLA2R1, PLCE1, PLEKHH2, PPARG, PPIL2, PTCD1, RAB11FIP3, RAN, RANGAP1, REEP2, RGS4, RILP, RNF187, RNF212, RP1L1, RPL7, RPS6KB1, RPS9, S100A13, SAR1B, SART1, SCN4B, SEC24B, SKOR2, SLC9A4, SMAD3, SMARCC2, SOX4, SPP1, STAT3, SUPT6H, TAB1, TAF2, TBCB, TCAP, TCP1, TESC, TMBIM6, TNKS, TNP1, TOR1A, UBXN2A, UVSSA, VASN, VRK1, WDR48, XBP1, ZBTB7B, ZNF277, ZNF804A
